Source: Rummagene, which extracts columns of genes from supplementary tables. Genes are given as human symbols even where the study used another organism, and not in the table's order.

Genes (18): APOB APOC1 APOC4 APOE APOL1 CAMP CETP CTBS CTSG DEFA3 FSTL1 GC KNG1 LUM LYZ MPO PLG SERPINA6
Column: ADVS-13-e09764.nxml-Table_2-Gene

Genes (7): APOB APOC2 APOC3 APOE CTSG MPO STK36
Column: ADVS-13-e09764.nxml-Table_3-Predictor

Genes (6): APOB APOC2 APOC3 APOE CTSG MPO
Column: ADVS-13-e09764.nxml-Table_3-Outcome

Genes (221): A1BG ABI3BP ACAA1 ACTG1 ACTN1 AHSG ALCAM ALDOA ALDOB AMBP AMD1 AMY2B AOC3 APMAP APOA4 APOB APOC1 APOC2 APOC3 APOC4 APOD APOE APOF APOH APOL1 APOM ATRN AXL AZGP1 BLVRB BST1 BTD C1QA C1QB C1QC C1R C1RL C1S C2 C4BPA C4BPB CALR CALU CAMP CAP1 CBLN4 CBR1 CD109 CD14 CD44 CD5L CD93 CETP CFB CFHR1 CFHR2 CFHR4 CFHR5 CHIT1 CLIC1 CNDP1 CNTN1 CNTN3 COMP CPN2 CR2 CSF1R CSRP1 CTSG CYP21A2 DAG1 DEFA3 DPEP2 DPP4 DSC2 ECM1 ECM2 EFEMP1 EGFR ENPP2 ERVMER34-1 F13B FBLN1 FBN1 FCGBP FCN2 FCN3 FETUB FGFR1 FLNA FN1 FSTL1 GGH GLIPR2 GNPTG GP1BA GP5 GPX3 GREM1 GSTP1 HABP2 HBB HBD HEG1 HGFAC HRG HYOU1 ICAM1 ICAM2 ICAM3 IGF1 IGF2 IGFBP2 IGFBP3 IGFBP4 IGFBP5 IGFBP6 INHBC ISLR ITIH1 ITIH2 ITIH3 ITIH4 JCHAIN KIT KLKB1 KNG1 LAMB1 LAMP1 LAMP2 LBP LCAT LCN2 LDHA LDHB LOXL3 LPA LRP1 LUM LYVE1 MASP1 MASP2 MBL2 MCAM MEGF8 MET MMP2 MMP9 MMRN1 MRC1 MYLK NCAM1 NEO1 NID1 NID2 NRP1 OAF OLFM1 PCSK9 PEBP1 PEBP4 PEPD PGK1 PGM1 PI16 PLEK PLTP PON1 PON3 PPBP PPIA PPIB PRDX2 PRDX6 PRG4 PROC PROCR PROS1 PROZ PTGDS PTPRF PTPRG PTPRJ PVR PZP QSOX1 ROBO4 SAA1 SAA4 SCN2A SELENOP SELL SERPINA10 SERPINA3 SERPINE1 SERPINF1 SERPINF2 SHBG SLC25A6 SPAG1 SPP2 TGFB1 THBS4 THRB TIE1 TIMP1 TKT TLN1 TMOD3 TNXB TPM3 TPM4 VASN VASP VCAM1 VCL VNN1 VWF WDR1 XPNPEP1 ZYX
Column: ADVS-13-e09764-s001.xlsx-Supplement_Table_1-symbol

Genes (374): A1BG ABHD14B ABI3BP ACTG1 ACTN1 ADAMTS13 ADGRL4 ADIPOQ AFM AGT AHSG ALCAM ALDOA ALDOB AMBP AMY2B ANG ANPEP AOC3 APCS APMAP APOA4 APOB APOC1 APOC2 APOC3 APOC4 APOD APOE APOF APOH APOL1 APOM APP ATRN AXL AZGP1 B2M BCHE BLVRB BPGM BST1 BTD C1QA C1QB C1QC C1R C1RL C1S C2 C3 C4A C4B C4BPA C4BPB C5 C6 C7 C8A C8B C8G C9 CA1 CA2 CALR CALU CAMP CAP1 CAT CBLN4 CBR1 CD109 CD14 CD163 CD44 CD5L CD93 CDH1 CDH13 CDH5 CETP CFB CFD CFH CFHR1 CFHR2 CFHR4 CFHR5 CFI CFL1 CFP CHGA CHIT1 CHL1 CLEC3B CLIC1 CLU CNDP1 CNTN1 CNTN3 COL18A1 COL6A1 COL6A3 COLEC10 COLEC11 COMP CP CPB2 CPN1 CPN2 CPQ CR2 CRISP3 CRTAC1 CSF1R CSRP1 CST3 CTBS CTSG CTSH CTTN DAG1 DBH DEFA3 DPEP2 DPP4 DPT DSC2 ECM1 ECM2 EFEMP1 EGFR ENG ENO1 ENPEP ENPP2 F10 F11 F12 F13B F2 F5 F7 F9 FAH FAM20C FBLN1 FBN1 FCGBP FCGR3A FCN2 FCN3 FETUB FGFR1 FKBP1A FLNA FLT4 FN1 FSTL1 FTL FUCA1 FUCA2 GAPDH GC GGH GLIPR2 GNB4 GNPTG GOT1 GP1BA GP5 GPLD1 GPX3 GSN GSS GSTP1 H2AC14 H2BC13 H6PD HABP2 HBA1 HBB HBD HEG1 HGFAC HPX HRG HSP90B1 HSPA1B HSPA5 HSPA8 HSPG2 HYOU1 ICAM1 ICAM2 ICAM3 IGF1 IGF2 IGFALS IGFBP2 IGFBP3 IGFBP4 IGFBP5 IGFBP6 IL1RAP IL6ST INHBC ISLR ITGA2B ITGB1 ITIH1 ITIH2 ITIH3 ITIH4 JCHAIN KIT KLKB1 KNG1 LAMB1 LAMP1 LAMP2 LBP LCAT LCN2 LCP1 LDHA LDHB LGALS3BP LGALSL LILRA3 LOC102723996 LOXL3 LPA LRG1 LRP1 LTF LUM LYVE1 LYZ MAN1A1 MASP1 MASP2 MBL2 MCAM MEGF8 MET MINPP1 MMP2 MMP9 MMRN1 MPIG6B MPO MRC1 MST1 MYLK NAGLU NCAM1 NECTIN1 NEO1 NID1 NID2 NRP1 OAF OGN OLFM1 PAM PCOLCE PCSK9 PCYOX1 PDGFRB PDLIM1 PDLIM7 PEBP1 PEBP4 PEPD PF4 PF4V1 PFN1 PGK1 PGLYRP2 PGM1 PI16 PKM PLEK PLG PLTP PLXDC2 PON1 PON3 PPBP PPIA PPIB PRCP PRDX2 PRDX6 PRG4 PROC PROCR PROS1 PROZ PTGDS PTPRF PTPRG PTPRJ PVR PZP QSOX1 RAB11B RARRES2 RBP4 RNASE1 RNASE2 ROBO4 RTN4RL2 S100A8 S100A9 SAA1 SAA4 SELENBP1 SELENOP SELL SELP SERPINA10 SERPINA11 SERPINA3 SERPINA4 SERPINA5 SERPINA6 SERPINA7 SERPINB1 SERPINC1 SERPIND1 SERPINE1 SERPINF1 SERPINF2 SERPING1 SH3BGRL3 SHBG SLC3A2 SOD1 SOD3 SPARC SPARCL1 SPP2 SSC5D TAGLN2 TGFB1 TGFBI THBS1 THBS4 TIE1 TIMP1 TKT TLN1 TMOD3 TNC TNXB TPI1 TPM3 TPM4 TREML1 TTR TXN UBA52 VASN VASP VCAM1 VCL VNN1 VTN VWF WDR1 YWHAZ ZYX
Column: ADVS-13-e09764-s001.xlsx-Supplement_Table_1-gene

Genes (15): APOB APOE BIRC2 CEP57 CKAP2 CRYZL1 CTF1 KIN KMT2C LRRN1 PSME1 S100A13 TBCA UBA2 VPS29
Column: ADVS-13-e09764-s001.xlsx-Supplement_Table_3-Unnamed_2

Paper: PMC12822458
